Source: Rummagene, which extracts columns of genes from supplementary tables. Genes are given as human symbols even where the study used another organism, and not in the table's order.

Genes (31): KRT15, KLF6, GADD45B, UBC, MAFF, HSPH1, IFI6, CDKN1A, KRT6A, HSPA5, GADD45A, EGR1, HERPUD1, CCNL1, IFI27, SERTAD1, SLC25A25, INSIG1, RAB11FIP1, VMO1, COL7A1, CLDN4, EMP1, MYLIP, JUND, TXNRD1, TACSTD2, ZFP36, HLA-E, MCL1, DDIT3
Column: mmc2.xlsx-Basal_Cells-Unnamed_6
Caption: (DE) tests between control WHO 0, COVID-19 WHO 1–5, and COVID-19 WHO 6–8 groups (**Tables S2**)  Table S2. Differentially expressed genes between cell types from control WHO 0 versus COVID-19 WHO 1–5 (mild/moderate), related to Figure 3

Genes (777): AGR3, UBE2L6, CD24, ADIPOR1, SLC2A1, DDR1, PTMA, PDLIM1, LRRC10B, IFITM2, AHSA1, IFI6, ALCAM, MDM2, SAA1, CCT2, LAMP3, EIF4G2, CCNI, PLSCR1, HSP90B1, PAPOLA, IFI16, SRP14, MFSD6, CALM1, RILPL2, TMED2, RAB11FIP1, RBM47, ENKUR, CABCOCO1, RSPH9, PSENEN, FUS, KIF3B, MT2A, ATP6V0E1, PLAAT4, LMAN2, PTGES3, XRCC6, NME5, TMEM219, HSBP1, HNRNPK, PKM, ESRRA, AKR1C2, DNALI1, ARF1, HLA-C, ALDH1A1, BAG6, CPEB4, CANX, ANXA2, MATR3, DNTTIP2, GPX4, ATP5PD, IFI27, EPCAM, CIAO2B, CKB, DYNLT1, CTSH, CD99, PRDX5, UQCR10, PPP4R3B, CFAP300, SAA2, SMDT1, PDIA3, RSAD2, ANXA7, UPF1, EPHX1, NUDC, HLA-DPA1, ALDH3A1, SRSF3, RBM3, ANKRD54, SLAIN2, ATP1A1, BBX, SAMD9, LY6E, SAP18, SLC31A1, KHDRBS1, FAM81B, COX4I1, CHMP2A, WDR54, TFF3, DYNLL2, MYH14, MORN2, POLR2I, CTSB, ACTB, FMO3, GBP1, EIF4G1, ALDH3B1, TRIM8, MLF1, VCP, ARPC3, ATP5F1B, MUC20, CDKN1A, SPTBN1, PSMA4, SLC35A2, LAPTM4A, CTNNAL1, IDS, TSPAN6, TGOLN2, TMEM50A, NUCKS1, FTH1, COX5A, HDGF, PSAP, OSCP1, MGLL, BST2, H1-2, CD9, EPSTI1, GBP3, BUD31, TMSB10, F11R, TNFRSF21, SPTLC2, TXNIP, TRIM22, PPIB, WDR45B, EGR1, SLC27A2, GSTK1, ATP5F1E, PALLD, SMAP2, OPTN, CAST, CLCN3, YBX3, GSN, SPA17, RSPH4A, CC2D2A, ISG15, UBXN4, PCM1, ERLEC1, LRTOMT, EZR, TSPAN1, TRIM2, ATP6V1G1, IDH2, SPATS2L, SNU13, APOL1, NAT14, CLIC1, PSMB9, SELENBP1, CFAP45, ZNFX1, IFITM1, ENAH, GADD45GIP1, SARAF, CFAP36, MAP3K19, ERGIC3, OCIAD1, SET, GOLPH3L, DEGS2, BBOF1, GOLM1, PLEKHS1, SAMHD1, CYB561A3, UCP2, TSC22D1, COQ4, RAB36, STOML3, GTF2F1, BCAP31, NHERF1, SHISA5, ACTG1, KLF5, OS9, IQGAP1, IGFBP2, FOS, MYL12A, PRDX1, YWHAZ, DHCR24, ZNF664, VMO1, PLTP, CDCP1, YPEL5, IFI44L, NDUFB1, COX6C, TMEM190, MUC15, S100A6, WDR1, VPS35, TSTD1, ELF3, SLC20A2, ARL6IP4, STAT2, CCPG1, ST14, HNRNPD, NWD1, SLC6A6, TMBIM4, TMEM231, HOATZ, MX1, TUBA4B, C3, MPC2, ABLIM1, SYAP1, CXCL17, TALDO1, IFT22, PTBP3, LTAP1, PIGR, SCO2, NDUFS3, APP, EEF1D, LDLR, TUBB4B, NUPR1, PARP14, PARK7, CD63, SIX1, JPT2, PIGT, QSOX1, TSPAN3, SNRNP25, CIRSR, TMEM14B, MPV17L, CYB561, ENO1, UBA52, IFIT2, GOLM2, RAB7A, PPP1R15A, DTX3L, CLDN3, WARS1, LRP11, RUVBL2, CCN2, ICMT, TMC4, CYSTM1, PSME2, STOM, HSP90AB1, BRI3, MUC1, TM9SF2, CMPK1, CTSS, MAP1A, HLA-DRB1, OXTR, CLSTN1, TLE5, CIMAP3, ATP2A2, S100A10, PGD, HSPD1, PSMB3, NFKBIA, KIF9, IFT57, HINT1, RSPH1, IFI44, TPT1, CHMP5, HSPA1B, MYL6, SSR4, DNPH1, NDUFA2, DAZAP2, ATP5MJ, CALM2, ARLN, GSTA2, UBE2D3, HERC6, ERP29, CLINT1, GABARAPL2, CD81, ROPN1L, CAPN1, FRMPD2, UNC93B1, CERS6, TMBIM6, S100P, EIF3D, HSPH1, CHMP4B, CAPNS1, FLNB, COX7C, TXN, SSRP1, CIMIP1, RIBC2, ELOB, TUBA1A, NEDD8, B3GNT7, CHCHD10, TRIM69, MVP, PERP, TACSTD2, TEKT1, CIB1, SMIM14, MLEC, ALKBH5, IFT46, DRC9, TAPBP, LRRFIP1, FOXJ1, PLXNB2, CSNK1A1, PPL, EHF, ECRG4, ADH7, RNF213, SLPI, CIBAR2, UBC, LCN2, DPCD, PSMD2, TPI1, RPN2, TXNRD1, RABGAP1L, CCDC69, TMED9, RTN4, DAD1, CUTA, ZMAT2, ISCU, DHRS9, LDHB, CD82, GAPDH, JUN, SERPING1, GET1, GSTA1, DLG3, THRAP3, MCL1, DDB1, NDUFB2, EIF1, HLA-B, OMG, LGALS3, P4HTM, CD59, COX8A, SQLE, SPINT2, KRT19, B2M, DDX24, CES2, FAM120A, UQCRQ, CBR1, DBI, SLC7A2, EXPH5, SP100, S100A11, CFAP95, COX7A2, PPP1R7, EIF5A, HSPA5, KIF2A, CYP4B1, COX6A1, DNAJB1, LGALS3BP, REEP5, PRDX6, ALOX15, NDUFB4, XAF1, NDUFA1, TMED10, IK, TPM3, PSMB5, CFL1, ATP5F1A, SMIM22, SSU72, TMEM59, PPDPF, SPCS1, ATP6V0B, HDLBP, PFDN5, CFAP263, PRSS23, KTN1, PLPP2, AKR1C3, SERF2, NAA38, TAP1, ABHD2, STAT1, GNB1, ATP12A, PROM1, RAB11A, ACTN4, CETN2, PPP1CB, ATP5ME, MYL12B, MDK, PDIA4, TRAF4, VDAC3, PSCA, PIERCE1, OAS3, CIRBP, WFDC2, TYMP, IFIH1, ERICH3, DYNLRB1, SELENOW, TMX4, LDLRAD1, LRRC23, SSBP1, PEBP1, PSMB4, KRT18, CFAP298, GHITM, UQCRC1, NUB1, KIF21A, UBE2H, CDC42, CLTA, DYNLL1, SCAF11, TRIM29, EDF1, FXYD3, ITGA2, AP2B1, GSR, UQCR11, GDI2, TMT1A, HNRNPUL1, IFIT1, ATP5MG, PTTG1IP, FAM229B, CCT3, EEF2, STAU1, HSP90AA1, DYNC2I2, NQO1, NFE2L1, VAPA, ERH, PPM1G, UBB, AKR1A1, ILF3, OAS2, CALR, ATP5MC2, CAPSL, AGR2, PSMB8, RACK1, TIPE1, DDX60, HSPA9, POR, EIF5, DSTN, HACD3, ZNF106, GSTP1, C6orf132, CDS1, KPNB1, ISG20, CTSD, DIAPH2, XBP1, DHX32, GUK1, GLB1L, TNFSF10, ANXA1, DPY30, HMGN3, TBC1D8, MRFAP1, BCL2L1, CFAP126, RAD23A, HLA-DRA, AQP3, CCDC80, LAP3, CAPS, SLC44A4, CLTC, MID1IP1, ITM2B, CFLAR, NHSL3, TOMM7, UBXN10, NDUFB10, COXFA4, PLAAT2, TUSC3, BAIAP2, HNRNPM, TPPP3, CHST6, OAZ1, MTF1, SKP1, ATP5IF1, BRD2, YWHAB, CD164, PRKAR1A, SCGB2A1, CDH1, SLC25A3, SLC25A6, SP110, TSPAN13, RHOA, PCBP2, XRCC5, TAGLN2, FDFT1, DUOX2, CES1, NACA, TMEM258, ROMO1, CMTM6, RHOB, ZMYND10, ARPC2, CFAP90, YWHAE, SF3B2, TMF1, NUCLEOLIN, GNG5, COX5B, CTNNA1, TMED4, GNS, CD74, CNDP2, AGPAT3, EBNA1BP2, H3-3B, APLP2, APOL6, HLA-DRB5, SDC4, STAT3, NDRG2, HSPA1A, IFITM3, GLUL, BASP1, PPIL6, CD38, SQSTM1, FTL, MGST3, PTP4A2, MORF4L2, PCBP1, HLA-A, IFIT3, PLAC8, MX2, SPATA18, C11orf97, SAT1, NARS1, MDH2, FIS1, CSDE1, BPIFA1, SLC25A5, DNAJA1, CHST9, RTN3, LARP1, SNTN, JTB, COX7B, B3GNT5, TMEM123, ACO2, UBL5, MTDH, PTPRF, DDX3Y, SPAG6, RUVBL1, EIF3A, SOD1, CYP2S1, SRI, ATP5MK, RPN1, COX6B1, BTF3, CIMAP1B, HLA-E, NDUFB9, CFAP144, SSB, RND3, PFKP, STUB1, HSPBP1, GNB2, LYN, SPMIP6, KIF5B, RER1, ASRGL1, GAPVD1, DNAJB2, ADAR, PDIA6, CHD4, VAMP8, OAS1, IRF1, CHCHD2, TJP3, PSME1, ATF3, SAMD9L, UFC1, WDR90, P4HB, ATF4, GNAS, HLA-F, RIGI, HNRNPA2B1, LMO7, B4GALT1, TAX1BP1, ENSA, CCDC170, ATP1B1, BUD23, LRP10, HSPA8, SELENOH, KLF6, KIAA0319L, MSI2, MORN5, FAM107B, EIF2AK2, COPB2, CFAP276, TUBA1B, MAL2, DRC2, SEC14L1, CST3, ZFAND5, CMPK2, PFN2, KRT8, ARL3, RAC1, PKIG, MEA1, C12orf75, CLDN7, ANXA11, FAU, GADD45B, NDUFAB1, RRAD, TM9SF3, NFE2L2, CCT6A, ATP6AP1, SERPINB1, STING1, PARP9, TMEM14C, NDUFS5, IRX3, CSTB, NUCB2, TUFM, MAP6, PABPC1, ODAD4, HIPK1, RHBDD2, SLFN5
Column: mmc2.xlsx-Ciliated_Cells_all-Unnamed_6

Genes (299): DNAI4, CCT3, TSPAN3, CDC42, IFITM3, PSCA, UBB, SMIM22, THRAP3, CD9, ABHD2, KIF21A, ACTB, PARP14, COXFA4, SPAG6, IFI6, CDH1, SLPI, KIF3B, FHAD1, CLXN, CFAP276, S100A10, MATR3, CAPSL, YWHAB, SLFN5, UBL5, MDM2, AKR1A1, SPATS2L, UBE2H, SRP14, PRRC2C, SPATA18, MORF4L1, TSPAN1, ARL3, RSPH1, HLA-C, TPT1, CDS1, MSI2, UFC1, FAM216B, AK7, HSPD1, TMEM123, ENAH, HSPA5, BEST1, HSPA4, CFAP298, TIPE1, VAPA, UQCRQ, MX1, ENKUR, EIF4G2, PTBP3, RFX3, FTL, HNRNPU, IK, H3-3B, DYNLRB2, GSTP1, ABLIM1, SAMD15, PSAP, RBM39, LDLRAD1, PSENEN, YWHAZ, ZMYND10, TAGLN2, LRP11, MMACHC, EIF4A2, AGR2, MNS1, TMSB4X, KIF5B, ALDH1A1, CIMIP2A, EZR, RSPH3, CIMAP3, TAX1BP1, STAU1, PCM1, CD24, TM9SF2, HSP90AA1, KRT8, TMED10, ARHGAP18, TMBIM6, PERP, PKM, CALR, HLA-DRB1, B2M, CTNNA1, LDHB, ST13, GOLM1, CYP4B1, IFI27, CIB1, NME5, ANXA2, CC2D2A, SPA17, HSPH1, SERPINB3, TMEM59, ABCA13, ARLN, PTMA, DHRS9, HLA-DRA, DZIP3, SCGB2A1, CCDC170, PDCD6IP, SOD1, CALM1, PDIA3, MORF4L2, SYNE2, TMA7, ADGRF1, CD74, SNX3, AZIN1, LMO7, ATP5F1E, HNRNPC, VPS35, SERF2, ZNF106, HSP90AB1, CFAP44, CFAP36, DDX17, CEP126, YBX1, CFAP251, GNAS, UPF1, PABPC1, DYNLL1, EIF3A, COX7C, SPMIP6, TUBA1A, SPEF2, CHL1, SPTBN1, LCN2, ALCAM, SSB, ATP2A2, FTH1, TPPP3, CETN2, HNRNPA2B1, RSPH4A, CFAP144, PARK7, KTN1, CCDC80, IGFBP5, HOATZ, HLA-E, ARMC3, KRT19, PIGR, GSTA2, HECTD1, APLP2, HLA-A, MUC16, MT2A, ATP1A1, S100A11, PTGES3, DPY30, CBR1, CFAP43, TXN, FMO3, SAXO2, TSPAN6, CLIP1, NPHP1, SYAP1, CD59, TPR, VWA3B, TRIP12, MYL12B, AHNAK, HMGN3, CIMIP1, GAPDH, PPP1CB, DNAJA4, MYL6, MAP3K19, CAST, SKP1, STAT1, SAMHD1, NUCB2, SPTLC2, TM9SF3, WARS1, HSPA9, SNTN, JPT2, MORN2, COX6A1, ANXA1, GCC2, DRC2, ACTG1, TUBB4B, TYMP, IFT57, NFE2L1, YWHAE, GON7, EEF1A1, LRRIQ1, STIP1, DNAH12, TP53BP1, NUDC, DRC9, CFAP45, H1-2, OMG, UQCR11, MLEC, ATP5IF1, GRAMD2B, TMF1, CANX, PIERCE1, NWD1, DSTN, UGT2A1, COX7A2, MAP1A, LAP3, ADH7, DNAJA1, ATP5MG, HLA-B, GBP1, RIBC2, HNRNPK, DYNLT1, CCDC146, CFAP53, HDLBP, SON, SARAF, SEM1, HNRNPF, TMEM212, DNALI1, HSP90B1, UGDH, NQO1, ATP1B1, AGR3, CFAP300, CLTC, CDHR3, AKAP9, PPP4R3B, BBOF1, LRRFIP1, SECISBP2L, HSBP1, DBI, HSPE1, CFAP263, HSPA8, PPIL6, CLINT1, S100A4, GOLGB1, HIPK1, BASP1
Column: mmc2.xlsx-Developing_Ciliated_Cells-Unnamed_6

Genes (50): PARP9, IFI44L, ANKRD36C, LGALS3BP, SLC31A1, PRSS23, HERC6, TNFSF10, OAS3, IFIT1, OAS2, APOL6, ADAR, F3, IFIT3, EPAS1, MSMB, DDX60, LY6E, UGT2A1, EPSTI1, ABCA13, MX2, TMEM213, SP100, IFI27, MX1, BST2, HLA-A, EIF2AK2, VMO1, TRIM22, HLA-C, ISG15, CYP2A13, SAMHD1, XAF1, STAT1, STATH, CD82, PSCA, IFI44, DST, IFI6, HLA-E, GSN, AQP5, IFITM1, IFITM3, PARP14
Column: mmc2.xlsx-Goblet_Cells_all-Unnamed_6

Genes (14): HLA-C, TMSB10, IFI6, CTSS, TXNRD1, PRDX1, HLA-F, HLA-E, IFI27, STAT1, ENAM, S100A6, DBI, CD74
Column: mmc2.xlsx-Ionocytes-Unnamed_6

Genes (11): HLA-B, STAT1, GBP1, HLA-DPA1, HLA-A, B2M, CXCL2, CD74, HLA-C, CXCL3, HLA-DRA
Column: mmc2.xlsx-Macrophages_all-Unnamed_6

Genes (56): EPSTI1, ADAR, SP100, IFITM1, IFIT1, PARP9, MSMB, DNAJA1, HERC6, DUOX2, KTN1, MTUS1, ID2, CD74, APOL1, IFI6, ATF4, BST2, HLA-DRA, SAMHD1, HLA-B, MDK, HLA-A, FAM107B, HSP90AA1, PLAAT4, EIF2AK2, HLA-E, TNFSF10, OAS2, RNF213, IFITM3, FMO3, HLA-C, WARS1, FBP1, PARP14, LAP3, IFI44, GOLGB1, IFI44L, FTL, MX1, LY6E, ISG15, STAT2, S100A4, VMO1, STAT1, XAF1, IFI27, ADAM28, HLA-DRB5, GOLGA4, IFIT3, BPIFB1
Column: mmc2.xlsx-Secretory_Cells_all-Unnamed_6

Genes (24): ABCA13, CNN3, IFI27, IFIT1, SERPINB3, CD74, FTH1, ISG15, SUN1, AHNAK, SF3B1, SYNE1, IFIT3, S100A7, DNAH5, WARS1, ATP1B3, SERPINB4, IFI6, XAF1, MACF1, RSAD2, KLK13, EEF1A1
Column: mmc2.xlsx-Squamous_Cells_all-Unnamed_6

Genes (95): HLA-A, HSPA5, CALM1, EIF4A3, FOS, ATF3, DUSP5, IRS2, MIDN, SRSF3, NFKBIA, POLR2A, TUBB4B, GAPDH, IER5, HIF1A, CCNL1, MYLIP, ISG20, COTL1, RYBP, LAG3, TERF2IP, SQSTM1, SYNE1, CKS2, GADD45B, ISG15, IFI44L, CALR, PITHD1, STMN1, ATP5F1B, ENO1, TSC22D3, HLA-B, TIPARP, PFKFB3, YPEL5, FAM53C, CALM2, GZMA, SRSF2, ODC1, ITGB2, RGS1, PMAIP1, TENT5C, TNFAIP3, CCL5, OASL, OAZ1, TMSB10, HERPUD1, ATF4, IFI6, B2M, UBB, GZMB, HSP90B1, ZFP36, JUN, NOP56, TUBA1B, CDV3, RASGEF1B, STK17A, XAF1, HNRNPAB, CREM, DUSP10, SERTAD1, H3-3B, CSRNP1, GTF2B, LAP3, ZFAND5, PNP, LDHA, NASP, CFL1, MX1, EIF1, FOSB, DYNLL1, BRD2, SAP18, SAMSN1, HLA-C, IRF4, CBX4, NR4A2, SRGN, TUBA4A, BCL2L11
Column: mmc2.xlsx-T_Cells_all-Unnamed_6

Genes (18): XAF1, PATL2, SP100, IFI44, STAT2, MX1, SCO2, PARP14, IFI27, RNF213, ISG15, IFI6, IFI44L, PER1, ETV6, MUC1, IFITM3, TRIM22
Column: mmc2.xlsx-BEST4_high_Cilia_high_Ciliated-Unnamed_6

Genes (31): SYNE2, DLEC1, ZBBX, DNAH7, DNAH9, CFAP54, VWA3A, DNAAF1, IFI6, DNAH12, XAF1, SPAG16, SYNE1, PARP14, DNAH11, DNAH10, MUC4, CFAP43, CFAP46, HYDIN, DNAH3, C6orf118, CFAP70, DDX17, DYNC2H1, DNAH5, FRMPD2, DCDC1, ANKRD18A, MUC16, IFI27
Column: mmc2.xlsx-Cilia_high_Ciliated_Cells-Unnamed_6

Genes (300): IFIT1, YWHAE, LY6E, SRD5A2, EEF2, TSPAN3, SERF2, PLSCR1, TUSC3, SRSF7, CDS1, ODC1, CAPS, UQCRQ, CIMAP1B, NDUFA11, DHRS9, EGR1, ERGIC3, ATP5F1E, DNAJB1, FTL, JUNB, CXCL17, TXNL1, H2AX, NDUFB1, IGFBP2, CTXN1, MUC16, ST6GAL1, KIF9, SARAF, BTF3, HSP90B1, S100A11, KTN1, KLF6, SLC43A2, EPPIN, LGALS3BP, TRA2B, GRAMD2B, SLC23A1, APOD, ISCU, HSPB1, MT1E, CIBAR2, PLAC8, ACTB, RAB36, POLR2L, HMGCR, GPBP1, TLE5, HDGF, BTNL9, MIF, JUND, SFPQ, C19orf53, CD99, ATP5MC2, IFITM3, COX7B, TMED2, PSMB3, TRIM29, CDC42, C14orf132, DNAJB4, SLPI, COXFA4, ARL6IP5, CTSH, TOMM7, TSTD1, GSTA2, HSPA5, INSIG1, UQCRB, USF1, NACA, SYAP1, RTN3, HSPA1B, UQCRH, ATP5MF, ABCA13, HSPE1, TFF3, DDX24, CCNL1, JUN, LPAR3, ARPC3, CHCHD2, ISG15, SNCAIP, ATP5MG, ATP5ME, NAP1L1, MPV17L, DUSP18, STEAP3, CSRNP1, CHCHD10, OMG, COX8A, SNW1, BST2, ZNF844, CFAP74, SMPD2, IER3, QRICH1, PPP1CB, IFI27, DHCR24, RUNX1, PTMA, ATF3, SLFN5, SYNGAP1, NDUFB9, AGR3, RBM43, FXYD3, NFE2L2, CEP126, NR2F2, IFITM1, GOLM2, CFAP144, TNPO2, MID1IP1, TUBA1A, MOK, IFI6, CLK1, MT2A, PTGES3, LRRC10B, ADGRF1, TMED10, XAF1, LRTOMT, ENDOG, PPP1R3C, OSCP1, BRD2, STOM, HLA-DPA1, SMIM22, NFKBIZ, GADD45B, LCN2, SRI, NDUFB4, ID3, CFAP36, UQCR10, OMA1, MTUS1, TMEM14C, HSPH1, H1-2, RETREG1, NUFIP2, MX1, OSBPL6, TMEM127, IER5, LAPTM4A, F11R, RYR3, POLR2I, CFAP276, H3-3B, DBI, COX5A, SRSF3, TUBB4B, NAA38, VAPA, TMEM258, HSPD1, CD81, C19orf33, NUPR1, CD74, SLIRP, RNF11, SKP1, CFAP20, WFDC2, PSENEN, TSPAN13, USP4, IFT25, FTO, HLA-A, TMEM232, ANXA11, MUC15, FLNB, TDRD1, PARP14, IMPDH2, TMEM50A, TSPAN15, MIDN, CEP41, ZNF562, GCC2, ATP2A2, CDC42EP4, COX7C, GET1, COX6A1, COX17, HINT1, TENT5A, IFTAP, HDLBP, EMD, RIBC2, CFAP126, SPA17, CEP97, DYNLL1, OXTR, HLA-C, CNDP2, OST4, UQCR11, ROMO1, EPHX1, TMEM14B, UBL3, UBALD2, KLF2, QSOX1, UNC93B1, HSPBP1, NDUFS5, PLEKHS1, TMEM94, HERC6, COX7A2, ITM2B, TMT1A, JTB, NOP56, SCGB2A1, SERTAD1, CIMIP1, CLCN3, TSPYL1, ARPC4, UBL5, IER2, ID2, CALR, TRIM22, SOCS3, SNU13, COX5B, HLA-DRA, SLC7A2, GNG5, CPEB4, CFAP210, FAU, MORN2, NFKBIA, CES1, RHOB, PDIA3, DENND6B, TUBA1B, KLF10, CFAP300, IFI44L, BAG3, IQANK1, IFITM2, CD164, FUS, GANAB, MCL1, OAS2, KDM2A, ZMYND8, YWHAG, S100A6, HLA-E, EIF5A, EIF1
Column: mmc2.xlsx-Early_Resp_FOXJ1_high_Ciliated-Unnamed_6

Genes (25): IFI27, ADH1C, IGFBP2, LY6E, DDX3Y, TNFAIP2, RYR3, SAA2, HLA-C, AGR3, APOD, EIF5A, HLA-A, SMIM22, CTSH, LCN2, IFITM3, XAF1, SCGB2A1, TMEM14B, CFAP144, FLNB, TFF3, IFI6, SLPI
Column: mmc2.xlsx-FOXJ1_high_Ciliated_Cells-Unnamed_6

Genes (41): MX1, TNFSF10, TRIM22, IFI27, RNF213, TCF25, SLC28A3, ISG15, SAMD9L, IFIT1, RBM25, HLA-E, IFI6, PARP9, PARP14, APOL6, MX2, EIF2AK2, XAF1, OAS3, STAT1, XRN1, ASH1L, IFI44L, ANKRD36C, BST2, HSH2D, DDX60L, SMCHD1, SAMHD1, DDX60, IFIT3, HERC6, CYP1B1, OAS2, IFI44, RIGI, SFPQ, IFITM3, SP100, EPSTI1
Column: mmc2.xlsx-MUC5AC_high_Goblet_Cells-Unnamed_6

Genes (36): LAP3, NEDD8, ATP6AP1, PSENEN, CBR1, TMT1A, IFIT1, TUBB4B, SPATS2L, HLA-F, ISG15, SCO2, HLA-B, PALLD, HLA-C, DYNLT1, IFI27, MX1, PSCA, FXYD3, PLSCR1, HLA-A, TMSB10, IFITM3, OMG, IFITM1, PARP14, XAF1, IFI44L, HLA-E, LGALS3BP, IFI6, TSPAN1, B2M, CCN2, TUBA1A
Column: mmc2.xlsx-Interferon_Responsive_Ciliated-Unnamed_6

Genes (7): IFI6, XAF1, IFITM3, IFI27, ISG15, MX1, HLA-C
Column: mmc2.xlsx-SCGB1A1_high_Goblet_Cells-Unnamed_6

Genes (22): SECTM1, PLAAT4, GBP1, IFI6, TNFSF10, VMO1, JUN, APOBEC3A, LY6E, XAF1, ISG15, RSAD2, TYMP, OAS2, MX1, IFI27, APOL1, WARS1, IFIT3, IFITM1, IFITM3, IDO1
Column: mmc2.xlsx-VEGFA_high_Squamous_Cells-Unnamed_6

Genes (10): KRT15, TNC, DYNC1H1, TP63, NEBL, COL7A1, DST, SERPINF1, TSHZ2, AKAP9
Column: mmc4.xlsx-Basal_Cells-Unnamed_6
Caption: WHO 0, COVID-19 WHO 1–5, and COVID-19 WHO 6–8 groups (Tables S2, S3, and **S4**)  Table S4. Differentially expressed genes between cell types from COVID-19 WHO 1–5 (mild/moderate) versus COVID-19 WHO 6–8 (severe), related to Figure 3

Genes (139): SFPQ, TXN, XAF1, ETV6, IFITM1, CYB561A3, APOL6, ABCA13, SAT1, PSME2, CFAP119, ITM2B, RBM3, LGALS3BP, NUCB2, STING1, HERC6, CMPK2, ADAR, TRIM22, SLC37A1, TRAF4, GAPDH, CIMAP1B, IFI44, DDX24, OAS1, RHBDD2, ISG20, PLTP, ANXA11, FKBP5, IFI44L, PIGR, STAT1, CXCL17, TMC5, IFI6, S100A11, TAP1, CRACR2B, ISG15, LDLRAD1, TNFAIP2, MX2, CKB, ATP12A, UBE2L6, GSTA2, SAMD9L, HLA-C, GBP1, POMT2, IFI27, STAT2, CTSS, WDR90, UNC93B1, DDX3Y, NELL2, AKR1C2, CTSH, IGFBP5, AHNAK2, P4HA2, FTO, AQP3, FAM107B, PLEKHS1, FAM216B, CTSB, PLAAT4, PARP14, IFIT1, PRSS23, MUC4, PRDX1, IFIT3, PLSCR1, ALDH3A1, SLC6A6, SP100, IRF1, VIM, PFKP, PGD, OAS3, CFAP53, LYN, RSPH1, GSN, ACTG1, TRIM8, ELF3, PSMB9, PROM1, OAS2, CTNNAL1, IFITM3, IFI16, DDX60, RSAD2, ENKUR, B2M, TAPBP, CES1, MUC1, HSPA8, IL33, PARP9, PLAC8, STOM, SPG7, APOL1, EIF2AK2, SPATS2L, AKR1B10, GCLC, UBXN11, LY6E, OXTR, PLXNB1, S100A6, LAP3, SAMD9, MX1, RNF213, CBR1, ACTB, ADH7, MDK, SLC4A11, TBC1D8, DUOX2, SDC4, PALLD, FUS, ATP1B1, PLXNB2
Column: mmc4.xlsx-Ciliated_Cells_all-Unnamed_6

Genes (146): TUBA1A, UFC1, CFAP45, TPPP3, IGFBP5, TIPE1, STAT1, TSPAN1, NFKBIA, H1-2, NUCB2, TM4SF1, SPA17, DNAH12, FHAD1, TUBB4B, MUC16, GDF15, PPP1R15A, AGR2, KLHL6, ZNF106, UBXN10, TMBIM6, DDX17, HSP90AA1, CFAP44, SARAF, CCDC146, ABCA13, DNAI4, CFAP263, NWD1, CD74, COXFA4L3, RND3, ATF3, CFAP157, CD59, BBOF1, ARL3, CXCL8, FOS, SPTLC2, MAP1A, HSPA1A, DUSP1, DRC9, SNTN, VWA3B, SPATA18, ARLN, TMEM190, HSPA8, SPEF2, ALDH1A1, DNAH9, ARHGAP18, HSP90B1, DNAJB1, ERICH3, CDHR3, FAM216B, CFAP53, CAPSL, CIMIP1, TMSB4X, S100A2, PTGES3, UBC, SAXO2, CETN2, DYNLRB2, TMSB10, JUN, SYNE2, SERF2, KRT19, CYP4B1, LRP11, CC2D2A, KIF21A, HNRNPA2B1, RSPH4A, DYNC2H1, DNAH5, EEF1A1, LDLRAD1, AKAP9, TSPAN6, HOATZ, DNAH6, PIGR, KRT7, S100A6, MACC1, IFI6, ELF3, ZBBX, SAA1, SYNE1, LRRIQ1, BPIFA1, CFAP43, NCOA7, PCM1, HLA-DRA, RSPH1, ENKUR, CALM1, RBM3, DNAJA1, SAMHD1, CCDC170, CAPN2, OMG, FMO3, SCGB2A1, SOD1, CAPS, DNAJA4, MMACHC, AK7, H1-0, KRT23, NQO1, DZIP3, CIMAP3, MNS1, ARMC3, ADH7, SPMIP6, CD24, DYNLL1, HSPH1, TMEM212, IK, IFT57, MDH1B, HSP90AB1, CD63, MUC1, KTN1, SAA2, TACSTD2, IFI27
Column: mmc4.xlsx-Developing_Ciliated_Cells-Unnamed_6

Genes (1554): DNAJB2, TP53I11, OAT, NDUFB6, ATP6V1D, POLR2L, DAP3, GPI, TRIP11, TCTA, ERGIC3, HSPA9, NAV1, POLR2F, ELF3, DENR, MID1IP1, ATRAID, ASRGL1, DUT, NIBAN2, S100P, RALY, ARF6, HP1BP3, EFHD2, EIF4H, RNPEPL1, SH3GLB1, GALNT1, RPN1, PDCD6, MLF2, SLC66A2, RDX, YME1L1, C6orf132, SYT8, SYPL1, NUCKS1, PSMD11, TSPYL1, ACO2, SLC16A9, SLC4A11, CREB3L1, RGL2, GDF15, TTC3, TFG, CTDSPL, MAPRE1, DNAJC15, WNK1, CBX6, SASH1, AHNAK, NFKBIA, SYNJ2BP, CD164, AZIN1, ZNF106, PDXK, FTL, CYP2F1, SYNGR2, RNASE1, TMEM213, SERINC2, CTSC, PPP1CB, ACAA1, SLPI, EFCAB14, ACBD3, LRG1, MYO1B, NAA38, DUSP1, PMVK, TAX1BP1, EIF3A, FBXW5, STX10, H6PD, GPS1, ACTG1, RAB5A, FOSB, COX5B, SERF2, LASP1, CAPRIN1, EIF3D, HSP90AB1, LDLR, CNPY3, CYB5R3, HLA-DRB5, CD24, REX1BD, AKR1C1, ATP5F1E, ELOB, COX7B, LRRC8A, BBX, LAD1, AK2, PNKD, ARF1, MAL2, GTF2A2, IRAK3, ZFR, UBE2J1, COMTD1, EMC4, PLXNB2, GADD45B, KRT6A, SERTAD1, RAD21, GTF3A, GIPC1, TAP1, PARK7, MESP1, B4GALT5, CHMP4B, PGK1, PPP1CA, ABCA13, GPRC5C, CSTB, HLA-C, YIF1A, SLC39A7, ITPKC, ARPC3, S100A6, ATP5ME, SGPL1, HAX1, SPG21, CTR9, KCNE3, USP22, SORD, TMEM219, ARFGAP3, ITGB4, HSBP1, TRIM29, KRT10, TOX4, PAQR4, BDH1, GNAI1, TXNRD1, RNF187, VPS35, CEACAM6, SAR1B, OTUB1, PON2, EIF4B, P4HB, ERMP1, PSMC3, COPA, TKT, G3BP2, RSRP1, ERLIN1, FLII, S100A11, AP3D1, HEBP2, MPC2, PTGR1, HUWE1, CHTOP, PFDN5, CAST, GLUL, HDAC2, TNFRSF1A, ALDH2, COPG1, ACLY, EIF6, FAM120AOS, STAT3, ATP6V1F, PAPSS1, HYOU1, PSMB7, SDR16C5, ERBB3, DSTN, HMGCS1, TES, SF3B5, FAM3D, ASCC2, RALGAPA2, SLIRP, LARP1, MSLN, GFPT1, PSMC5, GOLGA3, DSP, EIF1, GAPDH, CXCL17, ATP5MC3, FUT3, SP1, BCL2L15, NIPAL2, COX6C, NT5C2, PLEKHB2, MGST2, TXNL1, DBNL, TCEA3, TRAK1, POMP, MANF, TMEM123, MYDGF, EIF4G3, AKR1A1, ATP5PB, MYL6, ARRB2, CDC37, IDH2, ACTR2, TUBB4B, GSTK1, PYGB, HACD3, CSRP1, PEBP1, BTF3, COMT, THRAP3, PAFAH1B1, PLPP5, ACOT13, IFITM3, CRELD2, SACK1D, TSPAN13, PRKAA2, IQGAP1, EEF1D, GALE, EDEM3, CCT8, GTF2F1, UQCRB, ANXA1, DYNLRB1, KRT18, PSMB4, S100A8, DNPH1, TMC5, DAZAP2, BRK1, STT3B, SNRPC, ANP32A, ALDH1A1, CRYM, SOX4, SPINT2, PIGT, VAMP8, HTATSF1, MFSD1, UAP1, PRKAR2B, RCC2, TP53I3, TMEM33, NAA50, UBE2K, JTB, CHCHD2, SLC40A1, CHCHD10, EXPH5, SELENOS, EPHA2, PDIA3, RMDN3, ECH1, EPRS1, IFI27, SAA2, NAA20, GALNT5, MCRIP2, LYN, SLC39A11, HINT2, NUCB1, FKBP3, OAZ1, KDELR2, COX6B1, TRIM16, DDRGK1, GNAS, PGRMC1, VCP, KLF5, MEA1, SRSF3, PRRC1, SELENOF, FHL2, SORT1, STARD7, LITAF, PDIA4, NEBL, GRB2, MGST1, TALDO1, GCHFR, ALDH9A1, BCAP31, EHF, PPIB, ORMDL2, TRIM56, CTBP2, LYPD2, ATP5MC2, GLG1, SRPRB, TMEM258, GADD45GIP1, PSAP, MORF4L2, ARFIP1, LDHA, SDC1, SPRR3, SIVA1, ARL1, KRT24, GNB2, ARCN1, DNAJC8, RND3, SDC4, LGI1, DNAJA1, USF2, ATP8B1, NDUFS3, NAGK, RTF2, PDLIM5, SAA1, BMP3, VCL, PSMD14, OSBP, NDUFB1, PEA15, GDE1, SMARCA4, LDHB, NUDC, PITX1, F11R, PKM, PSMC2, TMEM205, VDAC1, PSMD1, BRD2, TCIRG1, SMARCC1, HNRNPK, TMEM50B, PARM1, TSPO, PSMA5, FBLN1, JUP, NBR1, PYGL, NAP1L4, ALDH1L1, ACOX1, MIEN1, ACACA, CLCN3, DDB1, HNRNPU, RBX1, SLC25A39, HLA-F, MON1B, RXRA, PCDH1, EIF3K, AGRN, TERF2IP, MMADHC, METRNL, AQP5, SLC4A4, KRT4, LRP11, PI3, RAB11A, SEC24D, CKAP4, ADAM9, DFFA, HLA-G, YWHAB, NDUFA13, PPCS, TOP1, SYAP1, SLC3A2, CLINT1, ATP6V1G1, EYA2, BSG, TXN, EIF4G2, SRP14, SREBF1, SEC61A1, COX6A1, NAPRT, CALU, TSPAN6, XRCC6, CST3, NME3, SLC35C1, VPS25, OAS1, MORF4L1, MBOAT2, AZGP1, PSME1, CNDP2, DTX2, PIK3R3, CALR, SOX2, PSMB8, PPDPF, ATP6AP2, TMED9, ILRUN, PFKP, TAPBP, FXYD3, HNRNPF, CA12, CTNNA1, ZC3H14, RNF181, IK, NDUFA12, CXCL16, ZNHIT1, VWA1, CDC42, MUC20, NDRG2, HLA-E, WBP2, GOLPH3, HDLBP, CHL1, TRAM1, TMEM125, SNRPD3, SH3BGRL3, ECHDC1, DAP, ATP6V0B, TXN2, RTN4, SAP18, ATP5MJ, SRD5A3, LAMTOR1, NIPSNAP1, ASAH1, ATF3, VAPA, MTURN, VGLL4, PGLS, HSP90AA1, KARS1, S100A10, MPZL1, PILRB, DDX49, SLC25A1, UQCRQ, SF3B2, PPL, SSNA1, CYFIP1, NAGA, JPT1, NDUFA6, SAR1A, HSPD1, ANKRD17, MYL12B, XRCC5, CTSA, ITM2B, RALBP1, ALAS1, ERBB2, NCCRP1, MAFF, DUOXA2, TBC1D9B, MMAB, PARP14, SEC16A, MYO5B, CYCS, SURF4, FTH1, STUB1, JUN, PROM2, DUSP6, PTBP3, PHB1, SHISA5, PSMB2, RAB10, GRHPR, RACK1, DSG2, TMEM165, OCIAD2, CDH1, MYL12A, RAN, YBX1, TIMM13, SMDT1, DHCR24, MTPN, TM7SF3, SNRPD2, ARPC5L, RARRES1, DHX29, STK24, CCNO, TMC4, STOM, ECI1, SPINK5, DBI, FUT6, CFH, NDUFA1, BLCAP, SLC44A4, TMSB4X, HSPA4, MARCKS, CHMP2A, PRDX6, DDOST, NDUFS5, GORASP2, PHB2, MAVS, TSPAN1, AP1M2, WFDC2, ATP6V1E1, SOD1, MACROH2A1, CTSS, CDC50A, RBCK1, TC2N, EZR, SCEL, KDELR1, CFL1, PABPC1, RAD23A, SNX3, LYPD6B, LRRC59, NDUFB3, MECOM, DYNC1H1, NDUFS7, CD74, FAM107B, CIAO2B, PPP1R7, ZKSCAN1, RRBP1, TMCO4, XIAP, ARHGAP1, LRATD1, HSPE1, NHP2, SND1, EDF1, GPRC5A, ROMO1, WDR1, EI24, TMEM147, CCN1, ME1, DDR1, NUCLEOLIN, SSR2, FNDC3B, CREB3, DEGS2, OST4, TFCP2L1, CTNND1, KIF13B, CLDN1, SCARB2, FOS, NDUFS1, SEC24C, SEC62, KYNU, POF1B, SCAMP2, HNRNPR, PLEKHS1, PRDX1, EEF2, GTF2I, YY1, CLDN7, CLTB, FOXA1, APRT, STIP1, COX8A, ADD3, GOLPH3L, TLN1, ASS1, IPO7, CALM3, DAG1, EIF5, PSMD13, WNT7B, NPDC1, TRIOBP, PRDX2, MAGED1, VMP1, AP2M1, UBE2H, DCXR, DNAJA4, SELENOK, TMEM160, CTSH, HACL2, ADD1, FKBP4, MUC16, ALDH3B2, PPP2CA, NDUFV2, KPNA6, RAB2A, UBE2D3, CMAS, NARS1, TUFM, DIAPH1, TTC9, ATP10B, SELENBP1, YWHAG, ATP6V1A, VPS28, ELL2, COPS6, CNBP, LONP2, S100A14, ATP1A1, NFE2L1, PDAP1, CYP4X1, NDUFS2, SMIM14, SERPINB3, AVPI1, PTOV1, PTPN13, GPAA1, CSNK1A1, CD81, ANXA4, CHD3, NDUFAB1, PSMB6, MICOS13, BLTP2, DNAJB1, GOLGA2, ARPC1B, NDUFA8, NOP10, TPM3, EIF4A2, PARP1, SLC1A5, PDCD6IP, EBP, ETF1, RNF10, SPTBN1, KLF3, PRR15, DHCR7, KIF1C, EIF5B, MPZL2, SREBF2, EMC10, UBQLN1, MDH2, PERP, CISD1, PTAFR, CD82, GDI2, TXNL4A, BRI3, C19orf33, SYNCRIP, GPX4, UBXN1, GOLM1, MKNK2, PSMA3, ACTR1A, FASN, CAP1, ATP5MG, CTTN, GPX2, DGCR2, ARHGDIA, TMBIM1, GNG5, PA2G4, IER2, TPI1, SH2D4A, PDZK1IP1, LARS1, AHSA1, GM2A, SCRIB, UQCRC1, SACK1A, SH3PXD2A, CD36, CHST6, PTPRF, RHOC, CAPN2, A4GALT, AHCYL1, EIF3H, MIA3, CCT5, DCAF5, ESRP2, TMEM54, TUBA1B, COX7A2, ANAPC11, ARPC5, MDH1, ARSD, ZBTB38, LMNA, PSMD2, UBE4A, SRPRA, LTAP1, SSR4, RNF7, NACA, CDKN1A, ZMAT2, CHMP3, ADIRF, PPP2R2A, FDPS, APEH, CNN2, UBA1, PSMB3, CMPK1, TMEM167A, PCYOX1, NEDD4L, GHITM, PTTG1IP, BPIFA1, LSM4, NME1, GNA15, VSIG2, PTP4A2, ALDH3A1, CERS6, PGD, MUC21, PLPP2, TIMM23, UFC1, SCD, RAB1A, PSCA, KIAA1191, LMAN2, SCAF11, CLIC1, RAB14, VMO1, RAC1, HSPA8, PLEKHJ1, FAM120A, NENF, AGL, CCNI, KRT8, ATP5IF1, CCT3, TPT1, ELOVL5, CEBPD, SCAP, NDUFB4, DNAJC3, DUOX2, GALNT3, RDH11, IFITM2, ATP9A, FUCA1, CCND1, SLC16A3, BUD31, RNH1, LAMB3, RABL6, VILL, CAPNS1, CRK, GABARAPL2, TMED10, HNRNPAB, BCAS1, RHBDL2, CLTC, EIF3I, KRT13, GNAQ, PADI1, HLA-DRB1, SUCLG1, PTGFRN, SLC2A1, PDLIM1, AQP3, TAF7, COX5A, SPINT1, RETSAT, SEC61B, ST6GAL1, AURKAIP1, ESRP1, IFI44L, EIF5A, STK38, ST6GALNAC1, EPHX1, ALDH3A2, CLSTN1, SET, UBA52, LGALS3, TSC22D1, UBR4, ERH, EIF2AK1, PTMA, SAT1, PPP1R11, HMGN1, EIF3L, TRMT112, ADGRF1, MYO1C, SRP72, PCBP1, ADGRG1, GNE, SOD2, CCDC80, JUNB, SCPEP1, PYURF, BHLHE40, UBB, CNOT1, FBP1, SYTL1, PRSS8, NDUFA2, PUF60, UBL5, SDF2L1, PSMA1, CORO2A, HDGF, BAG1, NDUFB9, DHRS9, RAB7A, TPM4, IKZF2, MAOA, SSB, C19orf53, PAM, ATP5MK, RTN3, WASL, CISD3, HERPUD1, CD9, SCNN1A, HIGD2A, ACSL3, VAMP5, HLA-DRA, RAB5B, HLA-B, TMCO1, TMEM59, CYB561, ATXN10, JUND, VSIR, SLC25A5, UQCR11, GAA, SDF4, NFE2L2, IQGAP2, FAM32A, DYNLT1, MACC1, CEACAM5, FAM114A1, UBC, SLC38A10, SFN, NDUFC1, KTN1, PDIA6, FARSA, C1orf116, TLE5, TSPAN3, WDR83OS, CCDC186, GFUS, SERP1, UTP14C, EPS8, RAB37, RAB8A, LAMP1, CUTA, COPZ1, G3BP1, ADI1, MTCH1, MZT2B, TM9SF2, CAPZA1, SEL1L3, HS3ST1, TMEM50A, YWHAZ, PRDX5, ANXA11, EPB41L1, MVP, IRF2BP2, EMP2, FAU, EIF3G, AKR1B10, LAPTM4A, EIF4G1, TUBB, SELENOW, DAD1, MTDH, CAB39, CTSD, GLUD1, ALG3, SPDEF, CBR1, MUC1, TM9SF3, TMEM87A, GLTP, HM13, CAPN1, TNFAIP2, HSPA1B, TUBA1C, ATP2A2, PSMD4, ILF2, RAB11FIP1, RNF20, MCL1, SNU13, S100A4, TUBB2A, COXFA4, GSS, PAPOLA, F3, CSTA, TUBGCP2, ESRRA, PRKAR1A, MSMO1, HMGN3, EPS8L1, LAMTOR4, PRDX3, RHOA, CTNNB1, SUMF2, YIPF3, FIS1, C12orf57, CCDC69, NDUFB5, LSM7, SPAG7, RAB25, GSTP1, EPS8L2, CDK2AP2, SERBP1, EEF1B2, MUC4, SF3B3, TACSTD2, CD151, ATP1B3, CALM2, C6orf62, COPS7A, SMC1A, PPM1G, SRSF7, QSOX1, ZG16B, NCOR1, TMF1, ALKBH7, CDC42BPA, HSPA1A, MYH9, ACTB, ARL6IP4, EID1, SLC12A2, PSMC4, ANXA2, AUP1, NSFL1C, ANTKMT, SKP1, NRDC, SLC6A14, MAGT1, ALPL, TRPM4, GGT6, DYNLL2, EIF4EBP2, RBM47, TRIM26, LRP10, AHCY, CAPN5, RAB3D, TRIR, PRPF38B, UQCR10, GSR, CD55, ENC1, ARF4, UBE2L3, TMBIM4, TMSB10, CDCP1, CCT7, TOMM7, LAMB2, MTIF3, ELOF1, NEDD8, ACAT2, STEAP4, CYBA, NDUFB10, FGFBP1, CALM1, COX7C, SCGB1A1, TST, HES1, MXD4, HK1, PHPT1, RPN2, CSDE1, C1orf122, SEC63, POLR2E, GDPD3, BCR, PTGES, SLC52A2, TMED3, WASF2, TCP1, SLC44A2, PJA2, POLDIP2, ZDHHC3, MLPH, CYB5A, MRFAP1, STS, VTI1B, FDFT1, CTCF, NCOA4, HADHB, TXNDC17, DHRS3, MAPK13, MPC1, ERP29, FLOT1, KRT19, TSTD1, LGALS3BP, ID1, CAPN8, CHP1, HNRNPC, PLAAT4, RSU1, HADHA, CCT2, NHERF1, MAN1A2, CLDN4, LSM3, GMPPB, MATR3, UBXN4, MET, H2AZ1, ARPC4, RNPEP, LCN2, IFI44, STT3A, HLA-A, ATP5F1A, ATP5MC1, KPNB1, MAGED2, PLEKHH1, CTSB, MOB1A, SELENOH, CHCHD1, PSMA7, ALCAM, GBP3, PQBP1, LIMA1, RDH10, SSU72, SEC13, ATP5PD, GOT2, ANXA5, COX4I1, ATF4, BAG6, APLP2, NANS, LY6E, GCNT3, HMOX2, SDHB, DTX4, TIMMDC1, HTATIP2, ICMT, NR2F6, REXO2, REEP5, KIAA0513, ALDH3B1, HSPH1, UXT, AHR, MAPKAP1, HINT1, ACADVL, LIMK2, IDH1, BTG1, S100A9, EBNA1BP2, FUT2, LGALS8, UQCRC2, HNRNPA2B1, UQCC2, SMAGP, CRYBG1, TSLIG3A, GALNT7, PSENEN, ENPP4, SNX17, HSD17B10, KIF5B, PREB, PTPRU, S100A16, STARD10, GPT2, ATXN7L3B, COA3, LAMTOR5, RABAC1, SF3B6, RER1, KCNK6, CREB3L2, DMAC1, SMARCA2, ABLIM1, POLR2K, NONO, ADH1C, CD59, GSN, GNB1, CLTA, BAZ1B, PSMB5, CENPX, IMP3, UNC13B, POLR2I, NDUFB7, EMC3, CXXC5, LAPTM4B, NIBAN1, IDI1, ATP5F1B, TJP3, ANP32B, CANX, TMED2, BACE2, STOML2, COPB2, C3, GRN, CYP4B1, PDHA1, NSF, SRI, JAK1, ECPAS, COPS9, PSMB1, FIBP, CAPN13, ADIPOR1, MUC5AC, SLC25A3, ASPH, ACTR3, GMDS, XPO1, IFI16, HNRNPM, SPTLC2, UGP2, SLC25A11, ERG28, GNS, AGPAT3, NDUFB11, SEC11C, NAXE, PPP1CC, GSTA1, ACTN4, EFEMP1, CD63, NDUFB2, HSP90B1, FCGBP, ATP5PF, LRPAP1, FLNB, KRT7, TTC1, ARLN, ABHD2, SERINC1, TRIP6, SEC31A, CCT6A, GLRX, ANAPC16, UPK1B, SMIM22, ST14, SSR1, ADIPOR2, SSRP1, CRACR2B, G6PD, UGCG, SQSTM1, COPB1, PLPBP, SCP2, ZFP36, YWHAE, ADH7, CAPZB, MAPK1, GSPT1, PRKAR2A, H3-3B, PRRC2B, RAI14, ATP6V0E1, NOLC1, PLIN3, RSL1D1, BAG3, UBE2L6, OS9, TNFAIP3, LMO4, RASSF7, OCIAD1, SARAF, CLIC6, NDUFS6, TMPRSS4, ANTXR1, CCPG1, PPP1R15A, PLAC8, CAMK1D, PTGES3, PSMA4, KLF6, HSPB1, B3GNT3, CBX5, SPCS3, ACSL1, CCT4, ENO1, SSR3, MTCH2, HSPA5, CPD, SEC11A, NDUFV1, TMEM208, ARHGDIB, GNG12, CANT1, DNAJC10, KHDRBS1, VWA5A, NDFIP1, EPAS1, SPSB2, RAB1B, ARL6IP5, PSMD8, BLVRB, SLC15A2, RHOV, PRKCSH, B2M, SPCS1, TSR3, HDAC1, INSIG1, ARPC2, DYNLL1, ATP5F1C, FKBP2, SERINC3, PTBP1, MLEC, PFN1, ZBTB7C, PRELID1, MKRN1, GUK1, ERLEC1, PPA1, TAF10, TMEM141, CASP4, HNRNPUL1, CDC42EP3, DHX9, LLGL2, IL13RA1, NHSL3, SUN2, DDX6, S100A13, HLA-DPA1, YBX3, UQCRH, TXNIP, FAT1, B4GALT1, DNTTIP2, CIB1, ENSA, ATP6AP1, TMEM9B, SERPINB1, PRSS23, AGR2, TM7SF2, AP2S1, CYC1, LMAN1, LPCAT3, PSMB9, TAGLN2, GABRP, CFB, TBL1XR1, SLC16A7, PRMT2, COXFA4L3, MVD, NIPAL3, TRNP1, COX14, NQO1, ECHS1, DCAF7, TIMM17B, FYCO1, GPD1L, PLEC, TIMM8B, PSME2, MYH14, TNFRSF21, XBP1, TGOLN2, ZNF185, SERPINF1, DDX17, PIGR, PDHB, MISP, JPT2, ATP5PO, CD46, IRAK1, UPF1, TMBIM6, ATP1B1, CHMP1B
Column: mmc4.xlsx-Goblet_Cells_all-Unnamed_6

Paper: PMC8299217 (part 1 of 4)
